Gene lists read by software from the paper's tables and supplementary files (Rummagene). Names were converted to human gene symbols, whatever the organism studied; row order is not kept.

Genes (8): ERBB2, HLA-G, FGF1, SKA2, ZEB1, CASP2, PTGS2, SETDB1
Column: main.nxml--Unnamed_1
Caption: endogenous RNAs (ceRNAs), leading to regulation of diverse cellular processes involving in cancer development (**Table 2**)  MiRNA targeting of HOTAIR through direct and indirect interactions and HOTAIR involving in ceRNA regulatory networkmRNA targets of miRNAhuman leukocyte antigen-G (HLA-G)HLA-GCOX-2ZEB1SETDB1H3K27me3CASP2FGF1HER2SKA2

Paper: PMC9293693
